Gene lists read by software from the paper's tables and supplementary files (Rummagene). Names were converted to human gene symbols, whatever the organism studied; row order is not kept.

Genes (32): ADCY2, ASXL3, BTN1A1, C15orf62, CAMKMT, CNGB3, COP1, DNAJC17, EDIL3, ESR1, GCHFR, GIGYF2, IQCE, KNL1, MAD1L1, MYH15, NCAM1, NTRK2, NXPE3, OPRL1, PDE4B, PLCG1, PREPL, PTPRT, RGS19, RMDN3, SATB1, SDK1, TCEA2, TMEM106B, TRPV6, ZFYVE19
Column: 41398_2021_1432_MOESM1_ESM.xlsx-Table_1_ADs-related_genes-AC109466
Caption: We assembled 37 AD-related genes (Supplementary Table **1**)  Supplementary Table 1-5

Genes (21): BDNF, C4orf51, CACNB4, COMT, FBLN2, FGFR1, GRIK4, GRIN2B, HTR2A, LETM2, MMAA, NEB, NGF, NSD3, NTNG1, SLC6A4, SMAD1, TPH2, VAV3, WNT7A, ZNF827
Column: 41398_2021_1432_MOESM1_ESM.xlsx-Table_2_CBT-related_genes-ARL5A
Caption: We assembled 37 AD-related genes (Supplementary Table **1**)  Supplementary Table 1-5

Genes (711): ABCG1, ABHD16A, ACADS, ACOT12, ACTL7A, ACTN3, ACTR5, ADAMTS16, ADAMTSL3, ADCY1, ADCY2, ADCYAP1R1, ADD3, ADGRL4, ADHFE1, ADM, AGBL4, AIF1, AK9, AKAP6, ALPK3, ALX4, AMBRA1, ANK3, ANKRD23, ANKS1B, ANO8, ANP32E, APH1A, APOM, ARHGAP8, ARHGEF10L, ARHGEF15, ARL3, ARL4C, ARL5B, AS3MT, ASB16, ASTN2, ATF4, ATP13A1, ATP2A2, ATP5MK, ATP6V1E2, ATP6V1G2, ATPAF2, ATXN7, ATXN7L3, AUTS2, BABAM2, BAG5, BAG6, BANF1, BAZ1A, BBS1, BCAR3, BCKDK, BCL11B, BHLHE41, BMP2, BORCS7, BORCS8, BRAF, BRINP2, BRMS1, BTBD18, C11orf21, C11orf86, C14orf180, C1QTNF4, C1orf198, C1orf54, C2orf69, C3orf70, C4orf33, C6orf15, C6orf47, CA14, CABLES1, CACNA1C, CACNA1I, CACNA2D1, CACNB2, CADM2, CALML4, CATSPER1, CBX4, CCDC102B, CCDC121, CCDC122, CCDC141, CCDC175, CCDC63, CCDC68, CCDC87, CCHCR1, CCNH, CCS, CD248, CD47, CDAN1, CDC25C, CDSN, CELF1, CELF4, CEP85L, CHADL, CHRNA3, CHRNB4, CIART, CILP2, CLIC1, CLN6, CLU, CNIH2, CNNM2, CNNM3, CNNM4, CNTN4, COA8, COX8A, CPNE8, CPPED1, CRTAP, CRYBA1, CSMD1, CSMD2, CSNK2B, CSRNP3, CST6, CTC1, CTNND1, CTSF, CUBN, CYP2C19, CYP2C9, CYP2D6, CYP2R1, DAGLA, DCAF4L1, DCC, DCDC1, DCLK2, DCLK3, DCP1B, DCTN5, DDAH2, DDN, DDX39B, DEFB1, DENND1A, DENND1B, DGKH, DGKI, DHX38, DKK3, DLST, DNAH11, DNAJB7, DPM1, DPP3, DPYD, DRD2, DSCAM, DSEL, EEF1A2, EFCAB3, EGFLAM, EHHADH, EIF1AD, ELAPOR2, ELAVL2, ELP4, ENO1, ENOX1, ENTHD1, EPHX2, EPO, ERBB2, ERCC4, ERG, ESR2, ETV5, EXOSC4, EYS, FADS1, FADS2, FADS3, FAM177A1, FAM178B, FAM180B, FAM53C, FAXC, FBLN1, FBXL4, FEM1B, FEN1, FER1L5, FES, FGF12, FGFR1, FHIT, FSTL5, FURIN, FUS, FYB1, G6PC3, GAL3ST3, GATAD2A, GFRA2, GID4, GIGYF1, GLT8D1, GMIP, GNL3, GOLGA6L4, GPAA1, GPANK1, GPD2, GPN1, GPRIN3, GPX5, GPX6, GRAMD1B, GRHPR, GRIK3, GRIN2A, GRINA, GRM3, GSDME, H1-5, H2AC13, H2AC14, H2AC15, H2AC16, H2AC17, H2BC13, H2BC14, H2BC15, H2BC17, H3C10, H3C11, H3C12, H4C11, H4C12, H4C13, HACE1, HAPLN4, HARBI1, HAUS2, HCN1, HDAC5, HDAC9, HLA-B, HLA-C, HLA-DMA, HLA-DOB, HLA-DQA1, HLA-DQA2, HLA-DQB1, HLA-DQB2, HLF, HROB, HSPA1A, HSPA1B, HSPA1L, HSPE1, HYI, IFI44L, IFT57, IFT81, IGFBP1, IGFBP3, IGSF9B, IMMP2L, INTS7, IPO8, IQCH, IRF8, ITGA11, ITGA2, ITIH1, ITIH3, ITIH4, JADE2, JCAD, KANSL3, KAT8, KBTBD4, KCNA10, KCNB1, KCNG1, KCNJ15, KCNQ2, KCNS1, KCTD13, KCTD15, KDM3B, KDM4A, KIAA1143, KIF15, KIR2DL4, KIZ, KLC2, KRABD3, KSR2, L3MBTL2, LACC1, LETM2, LHFPL3, LHX2, LIN28B, LINGO2, LMAN2L, LMO7, LPAR2, LPGAT1, LRBA, LRFN4, LRFN5, LRRC57, LSM12, LSM2, LST1, LTA, LTB, LTN1, LY6G5B, LY6G5C, LY6G6C, LY6G6D, LY6G6F, MAB21L4, MACROD1, MAD1L1, MAGEC2, MAIP1, MAP2K5, MAP3K13, MARK1, MARK2, MAT2B, MATN1, MAU2, MBTD1, MCCD1, MCHR1, MCHR2, MCTP1, MED13, MEF2C, MEIS2, METTL2A, MICA, MICAL2, MICB, MLF1, MMP16, MOB4, MOCS2, MOCS3, MPHOSPH9, MPIG6B, MPPED2, MROH5, MRPL11, MRPL33, MRPL48, MRPS33, MRTFA, MSH5, MSRA, MTSS1, MUC21, MUC5B, MUSTN1, MYO10, MYO18A, MYO1H, MYRF, NAA11, NCAN, NCR3, NDUFA13, NDUFAB1, NDUFS3, NEGR1, NEK4, NEU1, NFIX, NFKBIL1, NGEF, NISCH, NKAPL, NLGN1, NMB, NME1, NME2, NOX4, NPAS3, NPAS4, NPIPB7, NPTX1, NR2C2AP, NR4A2, NRGN, NT5C2, NT5DC2, NUDT12, NUFIP2, NXPH4, OLFM4, OPA1, OPCML, OPLAH, OR10C1, OR11A1, OR12D2, OR12D3, OR14J1, OR2B2, OR2B3, OR2B6, OR2H1, OR2J2, OR2J3, OR2T12, OR2W1, OR5V1, OSBPL3, OSTM1, OTUB1, OTUD7B, PABPC1L, PACS1, PALB2, PALMD, PARP10, PAX5, PAX6, PBRM1, PBX4, PC, PCDH12, PCLO, PCMTD1, PDE3B, PDE4B, PDZD2, PELI3, PFAS, PGBD1, PI3, PIAS1, PIK3C2A, PITPNM2, PKLR, PLCB4, PLCG1, PLCL1, PLEC, PLEK2, PLEKHA5, PLEKHM1, PLEKHO1, PLET1, PLPPR4, PLXNC1, PMFBP1, POM121L2, POP7, POU3F2, POU5F1, PPDPF, PPP1R13B, PPP1R16B, PPP2R2B, PRAG1, PROK1, PROX2, PRR5, PRRC2A, PRSS16, PRSS35, PRSS36, PRSS8, PSMA1, PSORS1C1, PSORS1C2, PTGFR, PTGIS, PTK6, PTN, PTPMT1, PTPRF, PTS, PUM3, PUS7, PXDNL, RAB1B, RAB27B, RAPGEF5, RARRES2, RASGRF2, RASGRP1, RBFOX1, RBKS, RBM14, RBM4, RBM4B, RBX1, RCE1, RCN1, RCOR2, REEP2, RERE, RFESD, RFX3, RFXANK, RGS6, RHEBL1, RIMS1, RIN1, RNGTT, RNLS, RPGRIP1L, RPN2, RPRD2, RPS19BP1, RPS6KA2, RPS6KL1, RPTOR, RRS1, RSRC1, RTN1, RXRG, SAPCD1, SAR1B, SART1, SAXO6, SCAND3, SCN2A, SCN8A, SDCCAG8, SEC11A, SEC16B, SEMA3A, SESTD1, SF3B2, SHANK2, SHISA9, SHMT2, SIM1, SLC25A17, SLC25A26, SLC25A37, SLC28A1, SLC29A2, SLC30A9, SLC35F3, SLC39A8, SLC44A4, SLC45A1, SLC4A1, SLC4A1AP, SLC4A8, SLC6A15, SMAD3, SNAP23, SNAP91, SNCA, SNED1, SNORC, SNTG1, SNX19, SNX29, SORCS3, SOX5, SP4, SP8, SPAG16, SPANXN4, SPATA31D1, SPATA31H1, SPATC1, SPCS1, SPPL3, SPSB4, SPTBN2, SRMS, SRPK2, SSBP2, ST13, STAB1, STAC, STAG1, STARD9, STIMATE, STK4, STX2, SUGP1, SUPT7L, SYNE1, SYNE2, SYT12, SZT2, TAP2, TCAIM, TCF19, TCF20, TCF3, TCF4, TCF7L2, TENM2, TENM4, TFAP2B, TFAP2D, TGFA, TGM4, THOC7, THSD7A, TIMCC, TM6SF2, TMCO5A, TMEM106B, TMEM150B, TMEM151A, TMEM161B, TMEM178B, TMEM179, TMEM219, TMEM258, TMEM42, TMPRSS5, TMUB2, TNF, TOMM34, TOP3B, TOP6BL, TOPAZ1, TOX3, TRANK1, TRIM27, TRIM42, TRIM8, TRIML1, TRIO, TSLIG3A, TSNARE1, TSSK6, TTBK2, TYW5, UBTF, UQCC5, UTP18, UTRN, UXS1, VARS1, VKORC1, VPREB1, VPS45, VPS8, VRK2, VSIG2, VWA7, VWC2L, VWDE, VXN, WDR73, WFDC12, WFDC5, WHR1, WHRN, XKR6, XPNPEP1, XPNPEP3, YEATS4, YIF1A, YJEFN3, ZBTB24, ZBTB5, ZCCHC14, ZCCHC2, ZCCHC7, ZDHHC24, ZDHHC3, ZFPM2, ZFYVE21, ZKSCAN3, ZKSCAN4, ZKSCAN8, ZMAT2, ZNF165, ZNF184, ZNF311, ZNF35, ZNF391, ZNF501, ZNF502, ZNF512, ZNF592, ZNF740, ZNF804A, ZSCAN12, ZSCAN16, ZSCAN2, ZSCAN23, ZSCAN26, ZSCAN31, ZSCAN9, ZSWIM6
Column: 41398_2021_1432_MOESM1_ESM.xlsx-Table_3_MDD_BIP-related_genes-AAGAB
Caption: We assembled 37 AD-related genes (Supplementary Table **1**)  Supplementary Table 1-5

Genes (384): ACBD4, ACO2, ACP2, ACSS2, ACTN1, ACVR2A, ACYP1, ADAMTS6, ADM, AGBL1, AGBL2, AGO2, ALCAM, ANKK1, ANKRD45, APEH, AREL1, ARFGAP2, ARHGAP1, ARHGAP15, ARHGAP27, ARPP21, ASCC3, ASTN2, ASXL3, ATP5MK, AUTS2, B3GALT1, BAIAP2, BARD1, BBX, BHLHE22, BLK, BLTP1, BMAL1, BRD2, BTBD18, BTG3, BTN2A2, C1QTNF4, C4A, C4B, CACNA1E, CACNA2D1, CADM2, CAMKMT, CAMTA1, CCHCR1, CDH13, CDH7, CELF1, CELF4, CENPW, CEP57, CFAP119, CFAP77, CFHR2, CHADL, CHMP4B, CHRAC1, CHRM3, CLDN23, CLP1, CNNM2, CNTN5, CNTNAP5, CPT2, CRB1, CRHR1, CRYZ, CSDC2, CSE1L, CSNK1G1, CSTPP1, CTNND1, CTTNBP2, CYSTM1, DAZL, DCAF5, DCC, DCP2, DDB2, DEFB135, DENND1A, DESI1, DLGAP2, DNAH14, DPY19L3, DPYD, DPYS, DRD2, DRD3, DSCAM, ECE1, ELAVL2, ELFN1, EMX2, ENAH, ENO1, ENTPD3, EP300, ERBB4, ERI1, EXD2, EYS, FAM117B, FAM120AOS, FAM167A, FAM180B, FAM76B, FANCL, FARP1, FBXL17, FBXL4, FBXO21, FBXO31, FDFT1, FNBP4, FOLH1, FOXN4, FOXO3, FOXP2, GALNT10, GALNT16, GATA4, GCC1, GLIS3, GNG12, GNL1, GOSR2, GPC6, GRIK3, GRM3, GRM5, GRM8, GSDMB, GTF2IRD1, H1-2, H2BC12, H3C2, H4C6, HACE1, HARBI1, HCN1, HFE, HIVEP1, HLA-C, HLA-DRA, HLA-E, HOXB2, HTT, IGSF9B, IP6K2, IRF2BPL, IRF4, ITIH4, ITSN2, KANSL1, KBTBD4, KCNJ3, KLF11, KLHL2, KLHL20, KLHL29, KPNA2, KSR2, L3MBTL2, LGALS9, LIN7C, LINGO1, LINGO2, LMO3, LRP12, LSAMP, LTBP2, MAD1L1, MADD, MAGI1, MAP1LC3B, MAPT, MBNL2, MCHR1, MDK, MED19, MED8, MEI1, METTL16, MFHAS1, MGA, MMP16, MSMO1, MSRA, MST1, MTCH2, MTMR9, MVD, MYBPC3, MYO1H, MYRF, NAV1, NCAM1, NCOA6, NDST3, NDUFS3, NECTIN3, NEGR1, NEK4, NEK6, NEK9, NF1, NFATC1, NFIA, NKAIN2, NMUR2, NOL4, NOS1, NPIPB11, NR1H3, NSF, NTM, NTN1, NUP160, NYAP2, OAZ2, OR2B6, OR4A5, ORAI1, OTX1, PABPC1L, PAFAH1B1, PALM, PAM, PAX6, PCDH17, PCDH9, PCLAF, PDCD6IP, PDZD8, PHF5A, PINX1, PLCH2, PLCL2, PLEKHM1, PLTP, PMM1, POLR3H, POU6F2, PPP1R3B, PPP2R3A, PPP5C, PRAG1, PRKCA, PRKD1, PRR14, PRR3, PRSS55, PSMC3, PSORS1C1, PTCH1, PTN, PTPMT1, PTPRJ, PXMP4, QRICH1, RANGAP1, RAPGEF6, RAPSN, RBFOX1, RBPMS2, RBX1, RCN1, RERE, RFC5, RFT1, RFWD3, RGS12, RP1L1, RPL14, RPP21, RSRC1, SAMD5, SAPCD1, SAXO2, SBF2, SCAI, SCAPER, SCGN, SELENOH, SEMA6D, SERPINC1, SERPING1, SFXN2, SGCZ, SHOX2, SIM1, SIPA1L1, SIX3, SLC17A4, SLC25A17, SLC26A2, SLC35D4, SLC35G2, SLC39A13, SLC7A11, SMAD1, SMTNL1, SNCA, SNU13, SORCS3, SOX6, SOX7, SPATA32, SPCS1, SPI1, SPINK7, SPPL2C, SPRING1, SRP9, ST13, STH, STK24, SYT14, TAC1, TBC1D21, TCF4, TEF, TENM3, TIMM10, TLR4, TLR9, TMA7, TMEM106B, TMEM158, TMEM161B, TMEM192, TMEM219, TMEM33, TMPRSS5, TMX2, TNNC1, TNRC6A, TOB2, TRAF3IP3, TRIM10, TRIM15, TRIM26, TRIM27, TRIM31, TRIM39, TRIM40, TRIM48, TRIM8, TRIP4, TSNARE1, TTC12, TYR, TYRP1, UNG, VPS33B, VRK2, VWC2L, VWDE, WBP2NL, WDCP, WDPCP, WNT3, WSCD2, XKR6, XPNPEP3, XRCC6, YLPM1, YPEL4, ZC2HC1C, ZC3H7B, ZDHHC5, ZNF391, ZNF507, ZNF589, ZNF609, ZNF619, ZNF620, ZNF621, ZNF804A, ZPBP2
Column: 41398_2021_1432_MOESM1_ESM.xlsx-Table_4_NEU-related_genes-AATK
Caption: We assembled 37 AD-related genes (Supplementary Table **1**)  Supplementary Table 1-5

Paper: PMC8134630
